Paper: PMC10143337
Source: Rummagene, which extracts columns of genes from supplementary tables. Genes are given as human symbols even where the study used another organism, and not in the table's order.

Column: toxins-15-00299.nxml--Up_Regulated
Caption: in the pathway. For a comprehensive summary of all ranked pathways, please refer to **Table 1**  KEGG Pathways, antioxidants (A) vs. control (C) data sorted by lowest pALDH3A2ATP6V0D1RPS7, RPS19, RPL29DLSTSNRPA, HNRNPM, SRSF1, SRSF3, SRSF7ECHDC1SEC63, RRBP1, HYOU1, DNAJB11, HSP90B1, PRKCSH, CANX, LMAN2, LMAN1, SEC13, SEC31A, PDIA4, ERP29, UBXN4, CAPN1PRDX1, XDHHSD11B1, HSD17B7ATP6V0D1, IGF2R, CLTC, AP1G1, AP1M1GARTGFPT1DLST, ALDH3A2HPDACY1GART, ENTPD8, XDHNAMPT, NNMTPYGLAP2A1, AP2M1, CLTCAPOC3HSP90B1, CANX, PDIA4ENTPD8HSD11B1RDH11
Genes (13): ALDH3A2, HSD11B1, ECHDC1, APOC3, HPD, GFPT1, GART, RDH11, ACY1, ATP6V0D1, PYGL, DLST, ENTPD8
